Paper: PMC7034869
Source: Rummagene, which extracts columns of genes from supplementary tables. Genes are given as human symbols even where the study used another organism, and not in the table's order.

Column: pone.0224775.s001.doc-0-Primer
Caption: obtained from Bio-Rad and Integrated DNA Technologies; additional primer information can be found in **S1 Table**  List of canine specific primers.(DOC)  Click here for additional data file
Genes (8): CD3E CD8A IDO1 IL10 IL6 KLRK1 MKI67 TGFB1
